Gene lists read by software from the paper's tables and supplementary files (Rummagene). Names were converted to human gene symbols, whatever the organism studied; row order is not kept.

Genes (5): BGLAP CTSK GAPDH SPP1 TNFRSF11A
Column: mmc1.docx-0-Target_genes

Paper: PMC11109009
